Source: Rummagene, which extracts columns of genes from supplementary tables. Genes are given as human symbols even where the study used another organism, and not in the table's order.

Genes (11): C9, C6, C3, C5, PLAC8, BBS9, C4A, C7, C12orf57, C2, SUPT20H
Column: fphar-11-00711.nxml--NO
Caption: of volume change; we then calculated the Peff of each component over 180 min (**Table 1**)  Peff of 19 components in different intestinal segments of rats (x ± s, n = 3)DuodenumC1C2C3C4C5C6C7C8C9C10C11C12C13C14C15C16C17C18C19

Paper: PMC7291950
